Paper: PMC2442172
Gene lists read by software from the paper's tables and supplementary files (Rummagene). Names were converted to human gene symbols, whatever the organism studied; row order is not kept.

Column: jgp1320161.nxml--Transcript
Caption: UV light box for photography. Transcript-specific primers and expected product sizes are listed in **Table II**  Primers Used for rtPCRNHE1NHE2NHE3NHE4NHE5NHE6NHE7NHE8NHE9
Genes (9): SLC9A7 SLC9A8 SLC9A1 SLC9A9 SLC9A6 SLC9A3 SLC9A2 SLC9A5 SLC9A4
